Paper: PMC11890534
Source: Rummagene, which extracts columns of genes from supplementary tables. Genes are given as human symbols even where the study used another organism, and not in the table's order.

Column: 12906_2025_Article_4833.nxml-Table_1-Gene
Genes (5): COL1A1, GAPDH, PCNA, PTGS2, TNF
